Paper: PMC3018819
Source: Rummagene, which extracts columns of genes from supplementary tables. Genes are given as human symbols even where the study used another organism, and not in the table's order.

Column: btq630.nxml--Gene_name
Caption: EPHA7, MYO3B, NTRK2 and TFDP1. The P-values of the selected genes are given in **Table 4**  Driver genes by new methodEGFRCDKN2AKRASSTK11TP53EPHA3NF1ATMRB1APCINHBAERBB4PTPRDFGFR4PTENEPHA5NTRK3NTRK1KDRLRP1BPAK3NRASLTKZMYND10EPHA7MYO3BNTRK2TFDP1
Genes (28): ATM, KDR, LTK, TP53, INHBA, ZMYND10, MYO3B, PTPRD, NTRK1, NTRK2, EPHA3, FGFR4, STK11, TFDP1, CDKN2A, NTRK3, NF1, KRAS, EGFR, APC, NRAS, EPHA7, PAK3, ERBB4, LRP1B, PTEN, EPHA5, RB1
